Paper: PMC7831272
Gene lists read by software from the paper's tables and supplementary files (Rummagene). Names were converted to human gene symbols, whatever the organism studied; row order is not kept.

Column: fgene-11-574167.nxml--Genes
Caption: et al., 2018, which are related to lipid metabolism, glucose homeostasis, and immune processes (**Table 5**)  Interested genes enriched in pathways which related with lipid metabolic, glucose homeostasis, and immune processes, etcPCK1APOA1ANGPTL4FABP1NTRK2FGF7PDGFRAKIT
Genes (17): ADAMTS17 ANGPTL4 ANKRD22 AOC1 FAH IFI27L1 MICAL2 NEBL NMRAL1 OVCH2 PDE4D PTPN20 RASGRP3 SLC38A1 SLC6A9 SPON2 VIL1

Column: fgene-11-574167.nxml--Name
Genes (9): ELF1 ERG ETS1 ETV1 ETV2 FLI1 FOXA1 FOXO1 GABPA

Column: fgene-11-574167.nxml--Gene
Genes (8): ANGPTL4 APOA1 FABP1 FGF7 KIT NTRK2 PCK1 PDGFRA
